Paper: PMC7313754
Source: Rummagene, which extracts columns of genes from supplementary tables. Genes are given as human symbols even where the study used another organism, and not in the table's order.

Column: pone.0235118.s001.xlsx-Table_S1-Unnamed_6
Caption: 259 ± 54 proteins at 5, 24 and 48 h, respectively (Table 2 and **S1 Table**)  Raw data for protein identification and quantification.(XLSX)  Click here for additional data file
Genes (451): ABCA13, ACAT2, ACLY, ACTB, ACTG1, ACTN1, ACTN4, ACTR3, ADH5, ADSS2, AHCY, AHNAK, AK4, AKR1B1, ALDOA, ALDOC, ALMS1, ALYREF, ANP32B, ANXA1, ANXA3, ANXA4, ANXA5, ANXA7, APEX1, APRT, ARF4, ARHGDIA, ARPC1B, ARPC2, ARPC3, ARPC4, ATIC, ATP5F1A, ATP5F1B, ATP5IF1, B2M, BANF1, BCAP31, BTF3, C1QBP, CACYBP, CALR, CALU, CAND1, CANX, CAP1, CAPG, CAPN2, CAPNS1, CAPZA1, CAPZB, CBX3, CCN1, CCT2, CCT3, CCT4, CCT5, CCT6A, CCT6B, CCT7, CCT8, CD44, CDC42, CFL1, CKAP4, CKB, CLIC1, CLIC4, CLTA, CLTC, CNBP, CNN2, CNN3, CNPY2, COL1A2, CORO1C, COTL1, CPNE1, CS, CSE1L, CSTB, CTSD, DBI, DCD, DDX17, DDX21, DDX5, DEK, DHCR24, DHX9, DSTN, DYNC1H1, ECHS1, EDF1, EEF1A2, EEF1B2, EEF1D, EEF1G, EEF2, EFHD2, EIF2S1, EIF3E, EIF4A1, EIF4A3, EIF4B, EIF4H, EIF6, ENO1, ENO2, ERP29, EZR, FABP5, FAM187B, FASN, FBL, FDPS, FKBP1A, FKBP3, FLNA, FLNC, FN1, FSCN1, FUBP1, FUS, G6PD, GANAB, GAPDH, GDI2, GLO1, GLRX3, GLS, GNB1, GOT2, GPI, GSN, GSTO1, GSTP1, H1-2, H1-5, H4C1, HDGF, HDLBP, HINT1, HMGA1, HMGB2, HNRNPA0, HNRNPA2B1, HNRNPA3, HNRNPAB, HNRNPD, HNRNPDL, HNRNPF, HNRNPH3, HNRNPK, HNRNPL, HNRNPM, HNRNPU, HPRT1, HSD17B10, HSP90AA1, HSP90AB1, HSP90B1, HSPA4, HSPA5, HSPA8, HSPA9, HSPB1, HSPD1, HSPE1, HSPH1, IDH2, ILF2, ILF3, IMPDH2, IPO7, IQGAP1, ITGB1, KHDRBS1, KHSRP, KPNB1, KRT18, LAMP1, LASP1, LDHA, LDHB, LGALS1, LGALS3, LMNA, LMNB1, LMNB2, LPCAT2, LRPPRC, LRRC59, MACROH2A1, MAP4, MAPRE1, MARCKS, MAT2A, MATR3, MCM2, MCM7, MDH1, MDH2, MIF, MSN, MTHFD1, MYH10, MYH14, MYH9, MYL6, MYL9, NACA, NAMPT, NAP1L1, NARS1, NASP, NME1, NNMT, NONO, NPM1, NUCLEOLIN, NUDC, NUTF2, P4HB, PA2G4, PACSIN2, PAFAH1B2, PAICS, PARK7, PARP1, PCBD1, PCBP1, PCNA, PDCD5, PDIA3, PDIA4, PDIA6, PEA15, PEBP1, PFDN6, PFKP, PFN1, PGAM1, PGD, PGK1, PHB1, PHB2, PHGDH, PKM, PLIN3, PLS3, PNP, PPA1, PPIA, PPIB, PPP2R1A, PRDX1, PRDX2, PRDX3, PRDX4, PRDX5, PRDX6, PRKCSH, PRKDC, PSAP, PSMA1, PSMA2, PSMA3, PSMA4, PSMA5, PSMA6, PSMA7, PSMB1, PSMB3, PSMB5, PSMB7, PSMC1, PSMC2, PSMD11, PSMD2, PSMD6, PSME1, PSME2, PTBP1, PTGES3, PTMA, PTMS, PYGB, QPRT, RAB10, RAB7A, RACK1, RAD23B, RAN, RANBP1, RCN1, RPL10A, RPL11, RPL12, RPL13, RPL13A, RPL14, RPL15, RPL17, RPL18, RPL18A, RPL19, RPL21, RPL22, RPL23, RPL23A, RPL24, RPL27, RPL28, RPL3, RPL30, RPL31, RPL34, RPL35, RPL35A, RPL36, RPL38, RPL4, RPL5, RPL6, RPL7, RPL7A, RPL8, RPL9, RPLP1, RPLP2, RPN1, RPS10, RPS11, RPS12, RPS13, RPS14, RPS15A, RPS16, RPS17, RPS18, RPS19, RPS2, RPS20, RPS21, RPS23, RPS24, RPS25, RPS28, RPS3, RPS3A, RPS4X, RPS5, RPS6, RPS7, RPS8, RPS9, RPSA, RTN4, S100A11, S100A13, S100A2, S100A6, SARNP, SERBP1, SERPINH1, SFN, SFPQ, SH3BGRL3, SHMT2, SLC25A6, SLC2A1, SMS, SND1, SNRPD2, SNRPE, SNU13, SOD1, SOD2, SPTAN1, SPTBN1, SPTBN2, SPTBN4, SRSF1, SRSF3, SRSF7, STAT1, STIP1, STMN1, STMN2, SUB1, SYNCRIP, TAGLN2, TALDO1, TARS1, TCP1, TF, TGM2, TKT, TMED10, TMPO, TMSB10, TMSB4X, TPD52L2, TPI1, TPM1, TPM3, TPM4, TPT1, TRA2B, TRIM28, TUBA1B, TUBA1C, TUBA4A, TUBB, TUBB3, TUBB4A, TUBB4B, TUBB6, TUBB8, TUFM, TXN, TXNDC12, TXNDC17, TXNDC5, U2AF2, UBA1, UBE2I, UBE2L3, UBE2N, UCHL1, VASP, VCL, VCP, VDAC1, VDAC2, VIM, WDR1, XPO1, XRCC5, XRCC6, YBX1, YBX2, YWHAB, YWHAE, YWHAG, YWHAH, YWHAQ, YWHAZ, ZYX
